Paper: PMC8140108
Gene lists read by software from the paper's tables and supplementary files (Rummagene). Names were converted to human gene symbols, whatever the organism studied; row order is not kept.

Column: 41467_2021_23333_MOESM4_ESM.xlsx-Figure_S1c-Figure_S1c
Genes (12): CCL2 CXCL10 IL6 IL2 TNF IL10 IL1RN IL4 IL17A IL15 IL7 IL13
